Paper: PMC6284171
Source: Rummagene, which extracts columns of genes from supplementary tables. Genes are given as human symbols even where the study used another organism, and not in the table's order.

Column: v1.xml-Table_2-Gene
Genes (6): CD40, CD163, FCGR3B, MRC1, CD68, CCL2

Column: v1.xml-Table_3-Gene
Genes (6): CD163, CCL2, CD40, CD68, TNF, MRC1
